Source: Rummagene, which extracts columns of genes from supplementary tables. Genes are given as human symbols even where the study used another organism, and not in the table's order.

Genes (9): ALDH1A1, TSEN2, APBB1IP, COL10A1, PER2, DEFB1, TIGD2, TOM1L2, ENDOD1
Column: 12863_2021_Article_967.nxml--Up-regulated_DEGs
Caption: STRING database, includes 113 nodes and 185 edges. Among them, DEGs, IL6, UBE2C, TOP2A, MCM**4**  The top 10 hub genesIL6UBE2CTOP2AMCM4PLK2SMC2BMP2LMO7TRIM36MAPK8

Genes (10): DRAM1, KCNE4, ACVR1B, ZMYM1, MLLT3, PAN2, SOX15, FMR1, SLC35F6, KCNJ2
Column: 12863_2021_Article_967.nxml--Down-regulated_DEGs
Caption: STRING database, includes 113 nodes and 185 edges. Among them, DEGs, IL6, UBE2C, TOP2A, MCM**4**  The top 10 hub genesIL6UBE2CTOP2AMCM4PLK2SMC2BMP2LMO7TRIM36MAPK8

Genes (10): PLK2, BMP2, TRIM36, MAPK8, LMO7, UBE2C, IL6, SMC2, MCM4, TOP2A
Column: 12863_2021_Article_967.nxml--Gene_symbol
Caption: STRING database, includes 113 nodes and 185 edges. Among them, DEGs, IL6, UBE2C, TOP2A, MCM**4**  The top 10 hub genesIL6UBE2CTOP2AMCM4PLK2SMC2BMP2LMO7TRIM36MAPK8

Paper: PMC7981793
